Source: Rummagene, which extracts columns of genes from supplementary tables. Genes are given as human symbols even where the study used another organism, and not in the table's order.

Genes (18): ABCG2, CACNA1S, CFTR, CYP2B6, CYP2C19, CYP2C9, CYP3A5, CYP4F2, DPYD, G6PD, IFNL3, NAT2, NUDT15, RYR1, SLCO1B1, TPMT, UGT1A1, VKORC1
Column: Table6.XLSX-Sheet1-Supplementary_Table_S6_Comparison_of_star-allele_frequencies_in_core_pharmacogenes_across_subgroups_of_East_Asians_using_fisher_s_exact_test; Table5.XLSX-Sheet1-Supplementary_Table_S5_Comparison_of_star-allele_frequencies_in_core_pharmacogenes_across_global_populations_using_fisher_s_exact_test; Table7.XLSX-Sheet1-Supplementary_Table_S7_Comparison_of_diplotypes_frequencies_in_core_pharmacogenes_across_global_populations_and_subgroups_of_East_Asians_using_fisher_s_exact_test; Table8.xlsx-Sheet1-Supplementary_Table_S8_Comparison_of_phenotypes_frequencies_in_core_pharmacogenes_across_global_populations_and_subgroups_of_East_Asians_using_fisher_s_exact_test

Genes (15): ABCG2, CACNA1S, CFTR, CYP2C19, CYP2C9, CYP3A5, DPYD, G6PD, HLA-B, IFNL3, NUDT15, RYR1, SLCO1B1, TPMT, UGT1A1
Column: Table4.XLSX-Sheet1_3-Supplementary_Table_S4_Gene-Specific_Drug_Dosage_Recommendations_Related_Medications_and_Recommended_Dosages_based_on_Phenotypes

Paper: PMC11650365
